Paper: PMC6996488
Gene lists read by software from the paper's tables and supplementary files (Rummagene). Names were converted to human gene symbols, whatever the organism studied; row order is not kept.

Column: fimmu-10-03022.nxml--Gene_symbol
Caption: was segregating in a family, whereas none of the remaining variants were known familial (**Table 3**)  Gene function and associated clinical phenotype of identified gene variantsNFKB1STAT3TNFAIP3IL17FIRAK4TTC37DDX41NLRC3TNFRSF1APLCG2
Genes (10): DDX41, IL17F, IRAK4, NFKB1, NLRC3, PLCG2, SKIC3, STAT3, TNFAIP3, TNFRSF1A
